Paper: PMC2703807
Source: Rummagene, which extracts columns of genes from supplementary tables. Genes are given as human symbols even where the study used another organism, and not in the table's order.

Column: pone.0006212.s004.xls-Sheet1-Unnamed_6
Caption: All differentially expressed gene lists are shown in Supplementary Data Tables S1, S2, S3, **S4**  (0.13 MB XLS)  Click here for additional data file
Genes (344): FAM171B, RLBP1, CIROZ, BEND5, ZNF333, PHLPP2, CYB561A3, MAPRE2, MXRA7, MAP3K2, TMEM126B, GLMP, ACTR6, MAK, KCTD18, TMEM143, PRMT2, RNASE11, PCCA, NR4A1, SH3RF1, PPP1R17, ALDH7A1, PLPP5, PLCXD2, CD1E, TCF4, SMPDL3B, RDH11, VXN, GDPD1, SEH1L, HIPK3, CHRAC1, HADH, SDHC, GDPD2, ARMH3, ACRV1, RNF41, CNST, CEP41, H1-6, SRSF11, TRIM45, DHDH, USF3, PRICKLE1, ABTB1, SSBP2, NHSL1, ARIH1, PAX9, UBE2D2, ICE2, PLSCR2, BMP7, INTS7, ATP5MC3, EDARADD, MAMDC4, GGA2, SMIM14, ARHGAP21, WBP11, PELI1, REM2, CXXC5, SAV1, GML, SWAP70, CSH2, LRRFIP1, ARHGAP18, OLFM1, CDC23, GAS6, DNAAF11, CCDC106, OGA, PLPBP, STK35, MBNL2, CR2, IL27, HAPLN4, CDH7, FUNDC1, RAB3B, ANXA4, ATP6V0D2, RNF215, ZNF79, PAX8, DUS2, ACAN, CDH26, ZNF318, PALLD, BLNK, ZNRF4, ASAP2, APOBEC3G, ELL3, SMAD2, CXCR5, AGPAT5, CFLAR, HECTD4, MUSTN1, PTPRO, TSPAN13, CORO2B, HPGD, AFF3, PODN, CFAP92, GATM, EGR4, TULP4, DAB2, ZFP91, NCOR1, GSDME, CLDN10, NDUFS1, ANGPT4, PRPF4, SLC8A1, CREB3L2, CLDN19, SGCD, CCDC116, TUBGCP2, DELE1, JUN, ABCF2, CYSLTR1, SEC31A, RARS2, SLIT2, DUSP18, HSPB8, H3C6, OPN4, PRDM15, SUMO2, RFX5, CHD1L, POLR3K, INKA2, CAPNS2, NBN, BICDL1, CADM1, PTCH2, KSR1, ANTXR1, PPM1F, LPAR5, MMP14, CKB, PNPLA5, HIPK2, TINAG, NCOA3, TPM1, MMP28, ZNF598, DNMBP, DPF3, STOX2, DNAJC16, RPUSD3, FCER2, PIP5K1A, PEAK1, SRR, CIB2, PARP1, TSC22D3, TMEM229B, BCL6, GIPC2, CD200, NHERF4, CPSF3, ARID2, ZNF211, MYH14, SYNPO2, DSP, CHRNA4, OPN3, CHERP, CX3CL1, SCNN1B, SCRG1, SYPL1, DUSP10, MAPK1, GRK2, FAM43A, POLH, PIWIL2, TAGAP, ACAA2, HS3ST1, MCUR1, SIPA1L3, MEF2C, GSPT2, MTMR2, PRKCA, TOP6BL, FGFBP1, GH1, APOC2, ZP4, ACY1, ARPP19, WWOX, HM13, PTDSS1, ANO4, ZNF689, SLC23A3, IFT81, MYO10, NF1, MYLIP, STARD10, GJB3, HTR7, GSTCD, ADD3, HOXA1, SRRM1, FCRL2, OBP2A, CLASP2, RAD23B, SETBP1, CHST4, PABIR1, ABCB4, ZNF304, TRIM25, MFNG, TPD52, PCDHA5, RBM15B, NECTIN4, MMP16, TERT, FBH1, MLPH, STRBP, ITPR1, ATP6V1B1, BCL11A, GTF2H1, ARVCF, CNTNAP2, PTPRD, NICN1, MUC2, FOXI1, DLEC1, NT5E, SDCCAG8, MTHFD1L, FCRL1, IGL, IL21R, SFTPC, WDR20, PTP4A2, G3BP2, MOB3B, PAGE1, ZNF341, LCT, SMOC1, SAMM50, SLC26A1, RAD52, SEC23B, TMEM74, CASP8, TOX2, ABCA2, ZMYM4, SSTR2, CLN6, ZNF107, ADAMTS6, DOCK1, FGFR3, PDCD7, HLA-DPA1, CNTNAP4, CCNK, R3HDM1, SMAD5, SHMT2, CYFIP2, MED1, CD180, RBBP4, CYP4B1, HLA-DOA, MLLT10, PTK2, UBE2G1, CAMK2D, TIMELESS, S1PR3, PABIR2, CD72, ADAMTS16, ATP1B1, ERICH1, GATA2, RALGPS2, GPAT4, GABRP, SNX22, CCL1, PRKAG3, ADAMTS8, SIGLEC6, CTSO, AASDH, FOXN4, BCOR, GRHL1, PRSS21, FAABTP, DENND3, WFDC12, RAMAC, ADAM18, PRKD3

Column: pone.0006212.s006.xls-Sheet1-Unnamed_7
Caption: expressed gene lists are shown in Supplementary Data Tables S1, S2, S3, S4, S5, **S6**  (0.03 MB XLS)  Click here for additional data file
Genes (38): THRB, EPHA1, HKDC1, GRIN2B, CYP4B1, MMP1, AGBL1, CDKL3, IKZF1, ERI2, PKNOX1, BHMT, ANTXR2, MIS18A, SPON1, LHX9, GASK1A, ANKRD55, TERT, TUSC3, HGSNAT, ZNF502, CSTF2, CEP63, SCG3, CELF1, ELAPOR1, PAWR, PLCE1, FLT3, OR8G1, CLRN3, NFKB2, MET, FAM135A, RBPMS2, ASPH, MUSTN1

Column: pone.0006212.s010.xls-Sheet1-Unnamed_4
Caption: (0.05 MB XLS)  Click here for additional data file
Genes (82): RTN1, PPP3CA, LARS1, SMCHD1, GUCY1A1, SRSF1, DOCK11, F5, DPYD, CFH, RNASET2, ZNF107, CAPZA1, SMARCA4, PCMT1, PLS1, PSMB7, SF3A1, RAB14, PDXK, STK10, DBI, VPS4A, ATP6V1B2, NDUFS1, SPTB, HK3, SMARCB1, SPTLC1, COPS7A, CORO2B, HNRNPD, ITGB2, ARPC5L, BKGD, TPM1, HSPB1, SMIM8, MX2, MNDA, NDUFS8, GML, LRRC45, LMNB1, PHYHIP, HEXB, BABAM2, TXNDC17, SERPINB8, GIT2, RPS7, HNRNPM, APPL2, PAK2, ANP32B, HCLS1, PDIA6, CTSH, CTSS, HPSE, PPP2CA, ECI1, LGR4, SQOR, OGA, STOML2, SAMM50, PARVB, CASP1, ADA2, CD44, ALDH1A1, SLC12A3, SKIC8, NSF, RBM39, RDH11, TXNRD1, SLC67A1, RAP1A, RAD23B, PDHB

Column: pone.0006212.s001.xls-Sheet1-Unnamed_2
Caption: candidates by class comparisons. All differentially expressed gene lists are shown in Supplementary Data **Tables S1**  (0.23 MB XLS)  Click here for additional data file
Genes (851): DHRS7B, PILRA, TAF12, NCDN, TLDC2, SULT1A1, POLR2J2, LRRK2, ACER3, GFPT1, APAF1, SLFN12, GNS, COL4A6, SLC66A3, CTNNA1, LY96, COPA, PRRG4, PTPRN2, PHF21A, SWSAP1, AK2, FGFBP3, EIF4E2, EMILIN2, REPS2, SUPT20H, MTIF3, CTNND1, LGALS2, TMEM205, STYXL1, DHRS9, DUSP18, CTSH, SQOR, CACNA2D3, TMBIM4, STX11, GAS7, ARHGAP31, STX6, CYB5R4, LTB4R, SCN5A, TIMM8B, HEATR3, BORCS7, ANXA11, TRAPPC3, SNX10, NABP1, WDR48, IL10RA, LILRA2, PSME3IP1, JAML, ATG16L2, PSMB7, PDXK, FMNL3, MBOAT1, COL11A1, SSH2, CNOT10, CHTF8, AIMP2, ABR, SIDT2, SRGAP2, RBP7, CUL5, TICAM2, AGO4, ACAA1, DPYSL2, ARHGAP27, ACP3, TP53I3, TBC1D2, MAP3K20, COX6B1, TPK1, NOP14, AGTRAP, SLC7A7, GPR68, CYB561A3, KATNBL1, FCHSD2, POLE4, MAPRE2, TMEM127, DUSP16, MAPK7, ASAH1, SIRPD, FCGR2A, FAM13A, PPFIA1, GLT1D1, FBXL5, OPN3, VPS41, CAST, COA3, KCTD12, STK3, HSBP1, SPTSSA, OSBPL11, EVI2A, DOCK2, SMPDL3A, SSBP2, PLAGL1, NDUFS7, MYD88, TOR1B, VPS25, CD93, PBRM1, DENND5A, CYBRD1, DECR1, IFT27, CD74, KRTAP17-1, MRPL15, PCMT1, ARHGEF6, STAMBP, USP12, ZNF133, SLC43A3, MKKS, DNAJC10, MBD2, SP110, ARL3, TBXAS1, DOK3, RNASEL, COMMD5, SLC8A3, ZSWIM6, ECHDC3, BCL2L1, SAT1, GLRX, RNASE6, LILRA5, FUCA2, MAPK14, IL6R, ZNF483, FGD4, C1RL, MACROD2, ACOX1, MIS18BP1, ENY2, FADS3, LILRB2, BST2, ZBED1, OPN1SW, RGL2, TFCP2, PPCS, RNF13, PLOD1, CCDC88C, SLC36A1, MCTP1, ATP5MC1, STK32A, ST14, MAZ, DNTTIP1, SLC35E3, RER1, PDK4, NAGA, BRK1, TTLL5, PITHD1, BCCIP, SLC67A1, PLXDC2, PYCARD, MACROH2A1, KMO, DHRS4, GASK1B, GPD2, NAV2, YIPF1, SEC22B, FBXW2, CHST15, IL10RB, PCCB, H6PD, GLIPR1, PAPSS1, COX15, CHCHD5, ARPC5, KCNE3, TSPAN4, ETV6, JPT1, C9orf40, BBS1, ARRB1, MAML3, SMCO4, AKR1A1, DHRS3, SELENOS, SIRPB2, ARHGAP26, CCDC88A, AATF, BCL11A, RGS17, PHACTR2, HTATIP2, ZMYND8, TMED3, KLHL8, PSTK, ATP6V0E1, TBC1D14, IFFO1, MYO9A, TRIM8, TMEM268, EIF2B1, WDR7, CELSR3, KRT36, OAS1, SNX27, DHTKD1, FKBP1A, PRKAG1, MAP2K4, PRELID1, OSBPL1A, AOAH, HADHB, MRGPRX4, COPS7A, PIGF, CRLS1, ALDH3B1, HOXA9, ZFYVE16, IFNA16, IDH1, KIAA0930, NUP214, TMEM33, DNAJC21, MYCBP, S100A6, ARMC10, KIAA0513, LYST, COMT, APBB1IP, LAMP2, LAMTOR2, DNAJB12, TRIM24, CIDEB, ELK4, SLC38A12, PLXNC1, ABCC4, SECTM1, SLC35B3, FLCN, GALNT6, XCL2, MGST2, KDELR2, OSTM1, MICU1, NAGPA, GALNT2, CUL4B, CLCC1, RFXANK, RHOB, LSM14B, GRIK1, TMEM165, RCC1, SERPINB1, MS4A7, BRI3BP, ECHDC1, ERICH1, MPV17, TMEM43, NTPCR, MTX1, CD36, AJAP1, ERP44, COMMD7, CCDC51, SASH1, TERT, FDFT1, SLC11A1, ADGRE2, TNS3, SNX19, CLEC4E, SIPA1L2, ERCC1, PGK1, HSD17B1, DAPK1, GLIPR2, LILRA3, SH3PXD2A, SELL, SLCO3A1, MGAT1, ZNF395, SETDB1, ZKSCAN1, DGCR6L, MLKL, SPTLC2, DPEP2, GPR82, FEZ2, NCF2, TIAM1, STX7, ABHD5, RRAGC, ZNF516, GORASP1, EAF2, TMEM144, NCEH1, FH, WBP1L, HK2, RMND1, RENBP, LYZL6, MAVS, CLEC3B, TIPARP, GIT2, SERPINB8, TMEM71, ALDH1A1, RASD2, LARP4B, ZNRF1, PSAP, PIK3CB, PARVG, VAMP8, MAP3K3, PSMB3, FGR, CHMP1B, ABHD2, SMN1, MS4A14, GJA8, TLR4, PLSCR1, C10orf53, TOP3A, TBC1D8, TM2D1, THEMIS2, SLC24A4, NSDHL, CRYBG3, TTLL12, MAP3K11, CDC73, HMOX1, KMT5B, DHRSX, TK2, RNF149, KYNU, NUMB, DPYD, SPINT1, OVGP1, PPM1A, GRHPR, AZI2, NUDT3, SCARB2, VPS37C, IL13RA1, RAB3D, HVCN1, RAB8A, CRISPLD2, TMEM80, PECAM1, TLR8, TEX29, PRAM1, GLMP, MANBA, ATP6V1A, MAT2A, SMIM7, AP1S2, ABITRAM, NLN, ANXA5, SLC35A5, PDHB, DISC1, RAB33A, CAPN3, CKLF, BAZ2B, PTGR3, SLC27A3, GALK2, MAP2K7, GNG7, BTK, RGS16, USP9X, DGLUCY, TRPC4, TFEB, CYP4V2, LAP3, UBE2W, SMIM8, MTIF2, FYB1, IGSF6, DPY19L2, CDK19, TRADD, UBOX5, RHOF, HSDL2, NLRP12, SSR1, QSER1, SLC6A6, USP32, RHOT1, LILRB1, ADAP2, RTF2, ME2, DHX15, CYFIP1, COX10, GCA, RNF144B, CLMN, FUT6, TDRD9, ENTPD1, QKI, HIPK1, TP53, ST3GAL6, SLC4A2, TLR5, RHOQ, MUC1, MOB3B, PGM2, DNAJC13, GMPR2, CCDC50, STS, LOX, DNAJB4, LRRC8A, PDE3A, TCF7L2, RAB27A, ARL11, KIF13A, CPM, METTL25B, FKBP15, PANK2, LPCAT2, PDSS1, LAT2, RTN3, VNN2, IFI35, GALNT7, SEMA4B, CTSB, IFNAR1, TMEM154, CEP63, DOCK5, NIT1, SAMHD1, RARA, IRF2, PLPBP, HK3, CASP4, TIMP2, GTF2H1, KMT2C, CCPG1, CYBB, FGD2, RASSF4, CRK, MYCL, PDCD6IP, LILRB4, BRCC3, ADI1, FGL2, S1PR3, MEGF9, SEPTIN10, GNAI3, NFYC, RDH11, ANTXR2, SLC35A2, HEXB, RIN2, MS4A6A, MPHOSPH6, GLB1, LILRA6, CD4, TCAIM, NDUFAF1, CSF2RA, SFXN4, ACOT9, PPT1, LILRA1, CRB1, IDE, FYRD1, IRF8, VRK2, FIG4, FLII, CES1, SQLE, ABCF2, FAR2, REEP3, ITFG1, ATP6V1B2, RTN1, ILK, MSRB1, ASRGL1, SF3A1, AVL9, WASHC4, DMXL2, PRMT5, LGALS9, WDFY2, WDFY3, CD163, WIPI1, GPC6, ARFIP1, SLC25A40, RIGI, NMI, RNASET2, KIAA0319L, MMP3, CIAO2A, JAK2, RMDN1, ST6GALNAC6, MX2, FAM168A, HERPUD1, ALOX5, COQ2, PDPR, TMLHE, RTL8C, WARS2, SGK3, SFT2D1, MTHFD2, ARPC5L, GDI2, MPEG1, RBM38, SIGLEC10, PAK2, HLA-DRB1, TIMMDC1, CALCOCO2, HPSE, GPR155, TM9SF1, TTPAL, SLFN11, CBFA2T3, SLC16A3, DIAPH2, RELCH, PISD, NETO2, EGLN1, SUMF1, SYK, TMCC1, TNFSF13B, CEP15, CTSS, CNDP2, GPR180, TFEC, HCLS1, PSEN1, MBD6, AHCYL1, TNFRSF1B, SLAMF1, ZNF496, PLCG1, SLC31A2, TXLNA, RAB10, UBQLN1, CSF1R, RTN4, SLC38A6, ZNF557, GPR107, THY1, FCGBP, PRR13, CMC2, GRN, PDGFC, CCNE1, COL26A1, CYSLTR1, CD58, YIPF4, TBC1D9, SLC8A1, ADA2, CR1, WASHC5, INTS3, DOCK8, SLC9D1, DPYSL5, ZXDC, ATG7, NFYA, MRPS11, NAGK, FARP1, VPS35, STAT2, POLK, ATP5IF1, MYDGF, ARHGAP35, WDR12, GOLGA5, CABYR, BTF3L4, SORD, SLC71A2, CCDC86, CALML4, PDIA6, RGS3, NADK, CNPY2, SKIC8, POU2F2, SLC19A1, BICD2, F5, MLX, CLEC4A, HCK, TEP1, EIF4EBP1, PAK1, CAMKK2, CAMSAP1, PCMTD1, AP3S2, SLC28A2, HNMT, POLR3E, SERPINF1, ORMDL3, MSRB2, FRAT1, TMED9, MEF2B, NLRC4, STH, UQCR10, RCSD1, TMEM230, NOTCH2, SLC22A15, AGO1, DUSP10, MFSD1, SYNE2, DPAGT1, HAL, FMO5, ZNF710, POLD3, SPTBN1, CD33, DUSP22, CLEC4D, SPIDR, NDUFB5, TRAPPC12, UBE2J1, MRPS16, UTP6, BRD4, ZNF639, UBE2D4, IFNG, RAB31, LSM7, YIF1A, CD86, PCBD2, PIK3AP1, GRIN2B, PLCD3, BID, RNASEH2B, NT5C2, LRCH4, MRS2, FRAT2, PRCP, TM6SF1, RASSF2, NEK6, TLR1, S100A11, NFAM1, NCSTN, SLC39A11, CASP1, SLC31A1, FAM131A, ATXN7L1, TNFSF10, MAP2K6, CD302, NANOS1, ATP11A, IMPA2, COP1, ADAMTSL3, LST1, SORT1, C1orf162, NME1, VCAN, NUDT16, RNF135, RALB, MNDA, EVI2B, BCKDHA, RAB24, MS4A4A, FAM110B, MEF2C, CYBC1, CLN5, ECI1, SEMA3C, PFKFB4, GLCE, ALDH3A2, LRPAP1, ALCAM, USP54, CPNE8, HDGFL3, IKBIP, TM9SF4, PADI1, SKAP2, SIRPB1, TRIP4, TSHZ3, ANXA2, DOCK4, GHDC, SPG21, ACOT13, SLC25A28, FMC1, CREBL2, CMTM7, FES, CD300LF, RPH3A, TPP1, ASGR1, YEATS2, PRELP, ADAMTS6, DDI2, SNX1, MTARC1, MRPL30, CANX, SSR3

Column: pone.0006212.s005.xls-Sheet1-Unnamed_7
Caption: differentially expressed gene lists are shown in Supplementary Data Tables S1, S2, S3, S4, **S5**  (0.10 MB XLS)  Click here for additional data file
Genes (290): ANKRD60, PCYT1A, SEC22C, TXNDC17, KLHDC7A, COA1, TSPAN9, SLC25A22, HINT3, SLC39A11, STK38L, PIGX, TAF12, PPT1, EMILIN2, CTSH, ALDH1A1, PELI2, RAB6B, ALCAM, ATXN3, VSIG4, DDX24, MIS18A, OSTM1, BCL7A, BCL2L11, WASHC4, GNG8, JAK2, TRAK2, MSI2, GNAQ, NIN, TFCP2, ACER3, AZI2, MRPL15, TSPAN33, TNFSF13B, CHRNA5, NFYA, WNT10A, KRCC1, FLACC1, ZSWIM6, STAB1, AMBP, MTMR1, LAMA5, GPAA1, SPTLC2, MEF2A, GFI1B, CAMSAP1, CR1, IRAK3, DMAC2L, BEND5, TNFRSF13C, RGS8, ERICH1, PAK2, FYB1, MAP7D3, CIZ1, RIN2, SHLD1, TXN, CHRM3, HGD, ADAT3, CASP1, SLC37A3, JAG2, RHCG, IRS2, GTF2A1, OPTN, UBE2J1, PFKFB2, MED28, GTSF1L, LIMS2, TMCO1, PTPRK, CHUK, DTNB, CCDC126, ARPC5, ZNF135, MUC17, RUFY1, MMD, CELSR3, MAP1A, RNF175, MYO7A, NCBP3, RHOT1, MIA2, IFNGR1, DAPK1, APLP2, STXBP6, LHX9, NETO2, HBA2, STEAP1, CYB5R4, MRGPRX4, DPYD, CTNNA1, CD55, UBE2W, ID3, FUT1, SH3TC1, ALOX5, ATP11A, PLSCR1, CLEC4D, PTGR3, HADHB, SLC5A11, RAB27A, KLHL2, CLEC4A, COL11A1, FMNL3, NABP2, CRLS1, TMEM165, LMNB1, SYNPO, ZNF117, ABHD5, PDSS1, ORMDL3, RBP7, QKI, BCAS4, XPNPEP2, PHTF1, RAB3GAP1, ASAH1, SAXO4, S100A8, CEBPB, ACAP2, H2BC11, KIF1B, SLC8A1, RNF144B, SMARCD3, SPOCD1, HORMAD1, INSR, GTF3C5, DAB2, MAML3, MACROH2A1, KMT5B, LACTB, HTR7, MRTFB, PCGF2, SULT1B1, SCARB2, SERP2, CD58, MAT2A, MAP2K6, CD163, STC1, DMXL2, GTPBP10, TCAIM, FLT3, CKMT2, ARPC3, NAMPT, SLC1A2, UEVLD, PCED1A, RHOF, UBR5, GMFG, TBC1D8, TARS2, RGS2, VNN1, RBPMS2, HSD17B12, GAS7, ITGB2, CHMP5, HSPB1, GPR160, ZNF142, LY96, MBNL1, FAS, TRMT1L, E2F3, LRRFIP2, STH, COL1A2, KCNG1, CABLES1, NSMAF, NOL3, C9orf72, CHRNB4, STS, CKB, MMRN2, SLC1A7, LRRC8A, VCAN, CHMP1B, RSRP1, FADS3, AUTS2, CLRN3, CTSS, STXBP3, RHOQ, SPTLC1, SMARCC1, SUMF1, ADORA3, OSBPL1A, TERT, IQCH, JAM3, ZNF667, SERPINB1, FCER2, CALHM6, DHRS7, CALCOCO2, CYP19A1, ACSL4, SRP54, SNX13, AGBL5, MANBA, RANBP10, FEZ2, EHBP1, SLC30A4, FBXL7, OR10A4, MS4A6A, FUNDC2, REC8, HOXA7, AGO4, TMEM144, AEBP1, GLIPR1, FDFT1, CEP170, RBM6, VPS45, PICALM, CHDH, INTS8, COQ2, F5, ETS2, CD302, SLC7A1, S100A12, ISCU, OTUD4, TCN2, CELA1, GPC4, CDKL3, EXOC6, BBLN, ZNF100, PTEN, DCN, FLCN, UTF1, CEP63, KCNJ5

Column: pone.0006212.s002.xls-Sheet1-Unnamed_6
Caption: class comparisons. All differentially expressed gene lists are shown in Supplementary Data Tables S1, **S2**  (0.32 MB XLS)  Click here for additional data file
Genes (917): VPS37A, FAM135A, FCER2, MLPH, TMEM242, PTK7, UBE2W, ACTR3, MED1, TXNDC17, KCNJ2, RPS3A, GALR2, ANKRD12, TYRO3, TBL3, CEP162, CWF19L2, LRRFIP1, MAPK8, MBTD1, ELP6, PKIG, MKKS, ATP10B, NOL3, DYNC1LI2, OAZ1, HNF1B, MATR3, ANKRD55, CDKN2A, NINJ2, C9orf85, PRMT2, GIMAP2, SRSF1, MRPS28, PAXBP1, MICAL3, UBXN4, KLK4, NDUFA5, CDKL3, LARP4B, TNFSF4, TUBB1, BCL2A1, CUL4A, SNX29, DCP2, CALD1, UQCRQ, PRKAR1A, PNOC, DCUN1D5, CLCN7, OMA1, PUM2, HLA-DOA, FHOD3, PSG9, ARID2, MBOAT1, RPL35A, TRUB2, SGK3, NF1, BIRC2, WDFY3, BCL11A, CUTC, HAUS2, TMEM97, SEC14L3, TXN, ZNF296, HLA-DQB1, CCDC7, DDX3X, C2CD4B, NRCAM, NDUFS4, TUSC3, FYTTD1, NFATC3, PDE5A, SLF1, POLR1B, THBS3, C2, MTCL2, CRAT, DTX4, NUCB2, LPAR5, CLMB, UBTD2, RAB14, RTCA, HDGFL3, CD58, RANBP10, EIPR1, LCP2, SPAG9, IPO11, LSM12, BTBD10, RETREG2, TBC1D15, PGM2, AP5M1, PRELID3B, KIAA0232, ARID4A, BKGD, RAB5A, PDE7A, KIZ, C6orf62, METTL5, CLIP1, MRPS22, TCTN1, HACD1, CLDN6, EVI5L, SNW1, POU2F2, KRCC1, SYNE2, DUSP1, RO60, MAF, XAB2, OGT, RABL6, CFLAR, DIP2A, PEX11A, DDI2, PIWIL4, DOT1L, TTLL2, LSM3, CHST2, CAPZA2, RPS24, FOXP1, PAG1, MINDY1, COMMD6, CDK18, ZNF425, HAT1, ACAT1, WBP4, IFNGR1, PPT1, B2M, C20orf141, ZNF117, PCYT1B, HIP1, TNF, SOCS5, EPOR, MED7, PRPF40A, CYB561A3, RARS2, ARMCX5, CCNG2, AFF3, CXCR5, CD180, ADD1, IGL, CYB5D1, ZCCHC7, RAD1, PEX2, GNL3L, PTDSS2, LY96, LIMS2, MAT2B, BUB1, IRF4, NOL9, SPATA2L, NOX1, COX20, DNAH1, MYO1C, MBD4, PPP4R3B, TAF15, CHERP, TCF3, ZSWIM4, ACRV1, SCRG1, PTAR1, R3HCC1L, NSMAF, USP16, RYK, GNB1L, PRICKLE1, GNAZ, SMARCC1, TNFRSF13C, BACE2, HPS1, POU2AF1, SOX4, USP47, SLC8A1, FAABTP, GLOD5, DPF3, SCAND1, FBXO38, PCED1A, CFDP1, RNF103, PDE4DIP, CKLF, GTF2F1, IQSEC1, FAS, TMBIM4, ZNF592, ICAM4, STRBP, SLC25A38, SLC12A6, ERLEC1, SHLD1, ARRB1, SETBP1, ZNF785, MAGED4, PCK2, RNF112, MCRIP2, GMFB, DLEC1, S100A8, XPNPEP2, ZNF713, ALG5, HACD4, GSE1, HPS6, TTN, ITPR1, MACROD2, ERO1A, CASP5, MRC2, GSTM3, TBC1D20, SNX22, DENND1C, RNPC3, FXR1, PTK2, STK17B, MOB3B, PARVB, TMX1, DPM1, GUCY1A1, CR2, CLIC1, COP1, EVI2A, PIK3CG, TDP2, BCL2L10, ZBTB18, PSMA6, MACF1, HSPB1, RAP1A, UBE2B, PDGFA, LAMA5, PIAS2, RGR, VPS13C, TRIO, IL21R, DIS3, NFKBIB, CLEC2B, SPN, MYCBP2, SNX14, ACER3, SEL1L, ENOPH1, SYF2, C4orf33, CCPG1, AVP, SLMAP, RSL24D1, CALML4, FCRL5, SLC6A6, USF2, CELA1, SMYD1, CCKAR, HBA2, TRIM33, SYMPK, SNX6, FAM43A, TATDN3, DACH1, COG3, TM9SF3, TAMM41, NFYB, PPARA, ZMPSTE24, ASAH1, HSD11B1L, ZFP91, SHISA4, LTBP1, CCDC82, UQCRB, CCDC69, SLC9D1, RALGPS2, CC2D2B, MAPT, SNX13, SLU7, NABP2, MYOD1, MOB4, RBM6, WNK1, RPL17, HIF1AN, PLEKHO1, SLC15A2, CCDC106, MTMR2, LYL1, ZNF160, PLS1, QRSL1, HLA-DRB1, CYSLTR1, PTBP1, CLEC7A, IDS, ENY2, ACTR2, SNRNP27, IRS2, INTS6L, HMGB2, HLA-DPA1, CD44, GOSR1, PSMD3, MTHFS, MFSD11, FBXO2, CLEC4A, MYLK, EP400, DNAJC25, NFYA, TXNRD1, ADAM28, NABP1, OTOP2, CNTROB, RB1CC1, SENP8, CCNK, CD200, TCF4, RAB18, PI15, MZT2B, REEP3, MUC5AC, PROK2, EIF5, CDV3, UBR4, MEIS1, MSL3, TPM1, PRDX2, NKAPD1, COX7B, AMH, HBP1, USP9X, RTKN, SCUBE2, SDSL, PNPLA8, ACAP2, MCL1, RFWD3, ACTR10, PCMTD1, FCRL2, TMEM59, SUB1, ZNF586, ZNF417, MAN1A2, PIGB, MBD2, WNT5B, GDPD1, COLGALT2, L3MBTL1, SMARCA4, RBM39, USB1, SELENOT, SHMT2, GML, KREMEN2, DCP1A, EXOSC1, YPEL5, ROCK1, DECR2, PLPP5, CIITA, LRTM2, LRRC4C, TMEM170A, TLR6, PDE4B, TCL1A, ANAPC16, FCRLA, ITPKB, RPL23, TAF7, PPP1R10, POLR2E, OSGIN2, H3-3B, ATP6V1E1, ANKRD11, KBTBD2, GNAI3, SCRN1, DRC9, GFI1B, CA3, BCL6, RPS7, C19orf18, CHMP5, CD79B, KLHL24, MOGS, BLOC1S2, SLC17A4, POLR3GL, DOP1B, PHACTR1, TMEM121B, NCAN, EIF3B, ABCB4, MRPL47, PHF20L1, FCRL4, IFT25, ATG5, TOX4, PTPRC, SMCHD1, PARP8, PPP1R15B, DPY30, APOBEC3F, KIF5B, LUZP2, DHX57, NT5C, PPP1R14A, SLC35A1, HTATIP2, OSBPL10, FDFT1, CCR6, ANGPTL4, LRIG1, SLC12A3, SUMF2, DDX50, SEC11A, ATP6V1C1, PACSIN2, TGIF2, PDCD10, BLNK, EXOC6, KRT15, RNGTT, KDM4C, PIGF, CPNE5, DBI, TIMELESS, PAX2, IDI1, TAOK1, DYRK1A, WDR37, KIF3B, MAPK8IP3, TM2D1, SART3, TMEM167A, NAMPT, ARHGAP27, PDK1, SOX3, OTULINL, ITSN2, RPL7, CYCS, SPIRE2, PPP1CA, TSC22D3, ACRBP, CASP1, MYH13, CLK4, AIMP1, GNG7, POLR2K, SEL1L2, HVCN1, SPCS3, CNTNAP2, RAB27A, ERP27, LIMK1, WDR46, CD46, TGFBRAP1, GON7, CDC5L, SCT, MS4A6A, USP10, TSSC4, PRPF18, MANEAL, HLA-DOB, ARFGAP1, TNR, ATP5F1D, TMEM70, LARP7, SH3RF1, ANXA1, MIER1, ECHDC1, GTF2B, CNBP, NEURL1, MFN1, GPR65, EMC2, NIN, ARFGEF1, TMEFF2, PSMC6, STX3, ARHGEF1, VPREB3, PTRH2, PRKACG, CDK13, SH3GLB1, RMC1, CMAS, PAPOLA, SRGN, ATP11B, RAB2A, MED16, CHUK, FGL2, LRRC45, CAB39, PPP3CA, RALB, EEF1E1, CHRNA10, TCF7L2, TBCC, KLHL14, USP15, LAMTOR3, CNPPD1, INSR, RICTOR, PIGG, HES6, CIZ1, AP5S1, PDZK1IP1, TP63, HEATR5B, STOML2, SWAP70, TMEM126B, MYH14, PRCP, ZNF426, FNIP1, ECSIT, ZC3H7A, PPP6R3, PLD4, ASMTL, STK38, TMEM40, UBE2I, UBR5, AUTS2, PIK3IP1, ASPH, GPKOW, CHTOP, PLEKHA2, PCBP2, TBX1, RTF2, MKLN1, RPL31, RPS27L, ZBTB34, SLC37A1, SCLT1, PRR11, JRK, YY1AP1, CHD2, VTI1A, HBA1, B4GALT1, RER1, TNFRSF9, VMP1, TPM3, ADGRB2, SSR3, ADAMTS10, DSP, RIT1, ANKRD49, RNF19A, ARMH3, ATF7IP, QNG1, MRPS18C, TAOK3, WAPL, EBF1, NDUFS8, SNRPG, TMEM168, AIF1, TBC1D13, CSGALNACT2, TOB1, P2RX5, ANXA3, DNAJA1, PDLIM1, HYAL2, ADD2, TMCO1, ROCK2, XIAP, TERT, FADS3, PTEN, TWF1, NFATC2IP, DOCK11, ELMOD2, IBA57, DYNC2I2, CLN6, PRKG2, PTPA, SFRP2, GPBP1, ANP32B, USP34, TRO, GON4L, PPTC7, RBM5, TBK1, MTPAP, WTAP, GASK1B, LUZP1, ZNF354A, INPP5F, COQ10B, MTMR9, AP2A1, HECA, APPL2, STARD3NL, NICN1, TAF3, PPP6R2, FRMD4A, CBFA2T2, OGA, GGNBP2, IL16, WDR89, ABCC3, SAP30L, ATP5ME, KRT73, HMGB1, USP37, TLR8, CD300LB, JAG2, INTS8, GSKIP, GPR34, ELL3, AP3S1, CD40, LMBRD1, HSCB, POPDC2, TMEM86B, ILRUN, HIPK3, MRPL3, TELO2, ZFP36L2, CD72, CAPZB, CXXC5, MYL6B, DHX36, PAWR, CRLS1, FAM217A, SLF2, KDM7A, CHD4, MBNL1, RAB37, RLF, ACAA1, CEP57, AGO2, MRPL30, MEF2A, VEGFA, C6orf163, NEK8, SAV1, NFAT5, RAB40B, ITLN1, DCUN1D1, STXBP3, ZNF440, CDC50A, TXNDC9, CEP104, HUS1B, ZNF346, MED28, U2SURP, MMP28, MADD, SLC6A16, VPS29, BEND5, PAQR9, ZNF618, RABEP2, PSIP1, TRAF3IP3, METAP2, CKB, PPID, ATP5MJ, FPR2, LRCH1, SLC35E1, RPL34, MRPL1, TAX1BP1, SLPI, RPL9, ARNT, GNAQ, DYNLRB1, GID4, OSTM1, KMT2A, CD79A, SF3B6, ZNF626, PRKD2, RBMS1, PDCD7, SLC22A8, HGD, MLXIPL, TXNIP, LYPLA2, RABEP1, SERINC1, SMIM14, GINS4, CDIP1, CTSE, ASB8, TSPAN33, MAP3K2, MED21, STX7, TRAK1, MIB1, PLCXD1, AKR1E2, CTDSP1, NIBAN3, SPIB, RLBP1, PDPR, CYFIP2, AXL, UACA, MED22, TIMM8B, RSRC1, HS3ST1, DEPDC4, MFAP3, GTF2H4, SRP19, PUS7L, EHBP1L1, B3GNT7, ENTPD1, PCDH9, FCHO2, SNAP25, SF3B1, AKT2, COMMD8, UNC50, DCTN6, C21orf58, NFKBID, PLCB3, NDUFB3, CNOT8, TMEM107, COPS2, DYNC1LI1, FITM2, SMC4, COG2, BRD10, PAOX, HINT3, FBXL18, DNTTIP2, C1GALT1C1, IAH1, UBE2J1, GRIN1, SRP14, GLIPR1, NR1I2, TMEM229B, GLRX, PRKAG2, CORO2B, CD19, ATP8B1, RIOK3, RAB8B, RHOT1

Column: pone.0006212.s003.xls-Sheet1-Unnamed_6
Caption: comparisons. All differentially expressed gene lists are shown in Supplementary Data Tables S1, S2, **S3**  (0.06 MB XLS)  Click here for additional data file
Genes (110): COPS7A, PEX13, ZMYM1, RNASEL, EEF1AKMT3, MMEL1, SEC14L2, CCR3, IP6K2, PHYHIP, SEMA4B, LMBR1, RITA1, TRIM55, RAB3GAP1, CALM1, AGO1, MRGPRX4, ABCF2, ERBB3, TMEM144, CABYR, TOM1L1, LRRC37A2, ANG, MS4A6A, ZC2HC1A, EYA3, SAR1A, PABPC1L, RTL8A, RPA4, GATM, ZNF608, GDF15, RARA, CCR2, SUV39H2, OGFOD2, SPN, PPM1B, ZZEF1, CRHR1, CLRN3, CPM, RPL7, TCL1A, STOML1, MX2, CIRBP, NTPCR, TTLL12, SMUG1, LSM14B, SGMS2, PDK4, RHEX, DFFA, PRSS27, EXOSC5, REPS2, RNF214, PADI2, TMEM121B, WDR73, CYB5D2, SLC8A1, PCBD2, GALK2, SLAIN2, LNPK, CDYL, TERT, RIC1, GALNT6, IFI6, PDPR, PPP1R3F, TOPORS, SMAP2, ARNT, PPP2R2C, DCAF7, GABBR1, C11orf71, TTLL2, CEP19, GPR161, ATXN7L1, YBEY, DUSP18, CNIH4, COX15, TYSND1, SIGLEC15, STX2, ZBTB3, MS4A2, MBD6, INSR, TRIM42, MNDA, FYRD1, LGR4, BRI3BP, MSRB2, SP110, FBLN5, TLR5, HSDL2
